Source: Rummagene, which extracts columns of genes from supplementary tables. Genes are given as human symbols even where the study used another organism, and not in the table's order.

Genes (12): CXCL2, ICAM1, IL1A, JUNB, MYC, NFKBIA, PTGS2, REL, S1PR5, SOCS3, TRIB1, ZFP36
Column: Data_Sheet_1.docx-0-Gene_ID; Data_Sheet_1.docx-0-Protein_symbol
Caption: that have been documented to regulate the growth and apoptosis of colon cancer cells (**Supplementary Figure 1**)  Click here for additional data file

Genes (16): CCL20, CXCL2, EGR1, ICAM1, IL1A, IRS2, KLF5, LOC102724428, MYC, NFIL3, NFKBIA, NFKBIZ, PTGS2, REL, SIK1, ZFP36L1
Column: Data_Sheet_1.docx-0-Gene_ID_1
Caption: that have been documented to regulate the growth and apoptosis of colon cancer cells (**Supplementary Figure 1**)  Click here for additional data file

Genes (15): CCL20, CXCL2, EGR1, ICAM1, IL1A, IRS2, KLF5, MYC, NFIL3, NFKBIA, NFKBIZ, PTGS2, REL, SIK1, ZFP36L1
Column: Data_Sheet_1.docx-0-Protein_symbol_1
Caption: that have been documented to regulate the growth and apoptosis of colon cancer cells (**Supplementary Figure 1**)  Click here for additional data file

Genes (14): CCL20, CXCL2, DUSP1, DUSP5, ICAM1, IRS2, JUNB, MYC, NFKBIA, NFKBIZ, NR4A1, REL, SOCS3, TNFAIP3
Column: fmicb-13-1103600.nxml--Pathway
Caption: (ko05206), and transcriptional misregulation in cancer (ko05202). These pathways and DEGs are listed in **Table 1**  Significantly enriched signaling pathways associated with CRC and the genes involvedTNF signaling pathwayCXCL2ICAM1NFKBIACCL20TNFAIP3JUNBSOCS3NF-kappa B signaling pathwayMAPK signaling pathwayDUSP1NR4A1MYCDUSP5MicroRNAs in cancerPIM-1IRS2Transcriptional misregulation in cancerNFKBIZREL

Paper: PMC9845772
